Paper: PMC8885735
Gene lists read by software from the paper's tables and supplementary files (Rummagene). Names were converted to human gene symbols, whatever the organism studied; row order is not kept.

Column: 41598_2022_7257_MOESM8_ESM.xlsx-combined_input_quanta_5ref_gen-Supplementary_Table_S6_Input_of_quantified_qPCR_data_for_five_candidate_reference_genes
Caption: with mean Ct and quantified qPCR data are presented in Supplementary Tables S5 and **S6**  Supplementary Table S6
Genes (5): GUSB, HPRT1, PGK1, RPS23, SNRPA

Column: 41598_2022_Article_7257.nxml--Symbol
Caption: Total RNA extraction, the reverse-transcription reaction and real-time qPCR reactions were performed as previously described1**2**  Summary of candidate reference and target genesCandidate reference genesGUSBHPRT1PGK1RPS23SNRPATarget genesB4GALT1B4GALT2B4GALT3B4GALT4B4GALT5B4GALT6B4GALT7
Genes (12): B4GALT1, B4GALT2, B4GALT3, B4GALT4, B4GALT5, B4GALT6, B4GALT7, GUSB, HPRT1, PGK1, RPS23, SNRPA
